Paper: PMC9223686
Source: Rummagene, which extracts columns of genes from supplementary tables. Genes are given as human symbols even where the study used another organism, and not in the table's order.

Column: ijms-23-06662.nxml--Gene
Caption: CDS1, CDS2, PCYT1A, PCYT1B, and PCYT2, that share >30% homology with the TagD gene (**Table 1**)  Sequence identities of homologs genes with the TagD gene calculated utilizing the BLAST 2.0 algorithmCDS1CDS2PCYT1APCYT1BPCYT2
Genes (5): PCYT1A CDS1 PCYT2 CDS2 PCYT1B
